Source: Rummagene, which extracts columns of genes from supplementary tables. Genes are given as human symbols even where the study used another organism, and not in the table's order.

Genes (20): CCL4, CLIC3, CNIH1, CST7, CYLD, GOLGA8B, GZMB, IDH2, IRF7, LEF1, LPAR6, NKG7, PCED1B, PTGDS, RCAN3, RNF130, RPS26, TIGIT, TYROBP, UBALD2
Column: 41467_2021_24800_MOESM6_ESM.xlsx-DEG_Cluster10-Feature_ID
Caption: in different subsets (Supplementary Fig. 2b). The cell type distribution was different between the DNMT**3**  Supplementary Data 3

Genes (5): EIF5A, FOS, HLA-DQB1, MXD1, RPS26
Column: 41467_2021_24800_MOESM6_ESM.xlsx-DEG_Cluster11-Feature_ID
Caption: in different subsets (Supplementary Fig. 2b). The cell type distribution was different between the DNMT**3**  Supplementary Data 3

Genes (302): ADD3, AFDN, AGRN, ALDH3A1, AMDHD1, AMOTL2, AMZ1, ANKMY1, ANKRD31, APCDD1, ARHGAP21, ARHGAP22, ARMC2, ASGR2, B3GNT2, BANF2, BCAS4, BCR, BIN1, BMS1, BTBD19, C16orf78, C1QL3, CA8, CALD1, CARD11, CARHSP1, CBX8, CCND3, CCNJ, CCNL1, CDC14B, CDK6, CDX1, CERS2, CFAP77, CHADL, CHKA, CHLSN, CLMB, CLXN, CMIP, CNKSR3, COL24A1, COL8A2, COQ8A, CPEB3, CPNE5, CREB3L1, CREBBP, CST7, CTBP2, CTIF, CUL3, CX3CL1, CYP7B1, CYTH1, DLEU7, DLK1, DNAJC11, DOCK9, DSCAML1, DTNB, DUSP5, DUSP8, EBF2, EBF3, EFCC1, EFNA1, EFNB2, EGFR, ELFN2, ENPP2, EP300, ERCC6L2, ESAM, ETNK1, ETS1, EXD3, FBLN1, FER1L5, FGF17, FGFR3, FIGN, FMNL2, FOXC1, FOXC2, FOXL1, FOXP2, FUT8, GALK1, GALNT18, GCC1, GFPT2, GLB1L3, GLI2, GLYATL1, GMDS, GNAI1, GPR137B, GRB7, GRHL3, GRIP2, GRK5, GSE1, GTF2I, GUCY2D, H2BC13, HABP2, HDAC11, HDAC4, HDDC2, HHIPL1, HLX, HMGA1, HOXA2, HOXB3, HOXB7, HOXC4, HPDL, HS3ST1, HS3ST3B1, IER5L, IGF1R, IL1R1, INHBA, IRF8, JAK1, JARID2, JUN, KCTD12, KDM5B, KIAA1614, KIF11, KIF13A, KYNU, LBX2, LGR5, LIMCH1, LMO4, LOXL2, LRMDA, MACROD1, MAD1L1, MAN1C1, MAP1LC3B2, MARCHF10, MARK4, MCF2L, MDFI, MED27, MET, METTL16, METTL27, MGMT, MICALL2, MICB, MN1, MOB3A, MPPED2, MRPL23, MRTFB, MTMR12, MVB12B, MYBL1, MYO10, MYOG, N4BP2L1, NCMAP, NDUFA10, NFATC1, NFE2L3, NFIA, NFIX, NOCT, NODAL, NPAS3, NPIPB15, NR4A2, NR5A1, NR5A2, NRXN2, NTN1, ODAD1, OR4C13, OSBP, OSBPL3, PALM, PATZ1, PAX8, PDGFA, PFN3, PI4KB, PIM1, PINX1, PITPNM3, PIWIL3, PKNOX2, PLBD1, PLEC, PLEKHB1, PMEPA1, PPIAL4G, PRDM16, PRELID2, PRKAR2B, PRPH2, PRR5, PSD2, PTCH1, PTGER3, PTPRJ, PWWP2A, QTMAN, RAB19, RAB3A, RAB8A, RAD51B, RAP1GAP2, RBMS1, RBPMS2, RET, RHBDL3, RIPK1, RLF, RPA1, RPL37, RPRD2, RPTOR, RRP1, RRP12, RUNX1, SAMD4A, SATB2, SEC61B, SELENOP, SEMA4C, SERINC5, SFMBT2, SFXN3, SGCG, SH3PXD2B, SHC4, SINHCAF, SLC15A3, SLC20A2, SLC22A23, SLC4A10, SLC67A1, SLC7A8, SLFN12L, SLITRK1, SMG6, SNED1, SNX9, SOX17, SOX6, SP4, SPAG6, SPRING1, STK32C, STMN1, STMN3, STOX2, SYNE2, SYTL3, TACC1, TBX1, TCF20, TCF7L2, TEX26, TLE1, TM9SF2, TMEM114, TMEM239, TNIK, TNPO3, TNRC6C, TNS3, TRIM2, TRIM7, TSPAN9, TTLL10, UBE2E2, UNC5C, UPB1, USP44, UTP11, VANGL2, VENTX, VWF, XKR6, XRN2, YWHAG, ZBTB46, ZFHX3, ZFYVE28, ZNF423, ZNF503, ZNF521, ZNF704, ZNF718
Column: 41467_2021_24800_MOESM5_ESM.xlsx-dmrs_annot_summarized-closest_gene
Caption: years (DNMT3A+/+; eight male, seven female). We subcategorized the DOS patients into two groups: DNMT3AR88**2**  Supplementary Data 2

Genes (1561): ABCA2, ABCA3, ABCB4, ABCC3, ABHD12B, ABHD17B, ABHD5, ABLIM1, ABLIM2, ABLIM3, ABRAXAS1, ACAN, ACCS, ACE, ACKR5, ACOT11, ACOT4, ACSM1, ACSM3, ACSS3, ACTL7B, ACVR1, ACVR1C, ADAM12, ADAM20, ADAMTS1, ADAMTS14, ADAMTS17, ADAMTS6, ADAMTSL5, ADCY9, ADGRA3, ADGRB2, ADGRB3, ADGRD1, ADGRG1, ADHFE1, ADIPOR1, ADRB2, ADTRP, AFDN, AGAP1, AGAP9, AGFG2, AGMAT, AGPAT5, AHRR, AHSP, AIRE, AJM1, AK5, AK6, AKR1C3, AKR1C8, ALDH2, ALDOC, ALG10B, ALK, ALKAL2, ALOX15, AMZ1, ANGPT1, ANGPTL1, ANGPTL2, ANK1, ANK3, ANKDD1A, ANKK1, ANKRD18A, ANKRD31, ANKRD49, ANO5, ANXA3, AOC3, APBB2, APC2, APCDD1L, APOBEC3H, APOBR, AQP10, ARHGAP10, ARHGAP22, ARHGAP32, ARHGAP33, ARHGAP42, ARHGAP8, ARHGEF25, ARK2C, ARL17A, ARL5B, ARMC3, ARRDC3, ARV1, AS3MT, ASAH2B, ASIC1, ASPDH, ASTL, ATF7-NPFF, ATN1, ATOH8, ATP13A4, ATP5MC3, ATP5MK, ATP8A2, ATXN2L, AZIN2, AZU1, B3GAT1, B3GNT9, B4GALNT3, B4GALNT4, BACE1, BAG2, BANK1, BATF, BCAM, BCAP29, BCL2L1, BCL7A, BCO2, BDH2, BEAN1, BEND4, BEND5, BFSP1, BICC1, BICRA, BLNK, BMAL2, BMERB1, BMP3, BMPR1A, BNC2, BORCS5, BORCS7, BPI, BTBD3, BTLA, BTNL9, BZW2, C13orf46, C14orf132, C17orf107, C19orf84, C1D, C1QA, C1QC, C1QTNF4, C1orf21, C20orf203, C2CD4D, C3orf52, C3orf70, C4orf50, C5orf15, C8orf88, CA1, CA2, CA4, CABP5, CACHD1, CACNA1A, CACNA1E, CACNA1H, CACNA1I, CACNA2D2, CACNB1, CACNB3, CACNG4, CALCRL, CAMK2N1, CAMP, CAMSAP2, CAMTA2, CAPN8, CAPZA2, CARMIL3, CARNMT1, CASZ1, CATSPER2, CATSPERG, CAV1, CBFA2T3, CBX2, CCDC126, CCDC146, CCDC152, CCDC163, CCDC187, CCDC192, CCDC200, CCDC39, CCDC50, CCDC59, CCL3, CCL3L3, CCL5, CCN3, CCNA2, CCND1, CCNI2, CCR10, CCR4, CCR5, CCR7, CCR8, CCZ1, CD101, CD109, CD151, CD164, CD177, CD19, CD1A, CD1C, CD200, CD209, CD24, CD248, CD38, CD52, CD70, CD72, CD79A, CD79B, CD84, CDC14B, CDC42BPB, CDC42EP1, CDCA7, CDCA7L, CDHR1, CDHR5, CDKN2A, CDKN2B, CDRT4, CDYL2, CEACAM6, CEACAM8, CEMIP, CENPH, CENPQ, CEP170B, CEP20, CEP41, CERS3, CES1, CETN3, CFAP100, CFAP298, CFAP298-TCP10L, CFAP45, CFAP54, CFH, CHAC2, CHD5, CHI3L2, CHL1, CHML, CHN1, CHRNB2, CHRNE, CHST12, CIMAP2, CIROZ, CISD1, CISH, CKS1B, CKS2, CLDN9, CLDND2, CLEC17A, CLEC20A, CLIC4, CLIC5, CLU, CMPK1, CMTM2, CMTM8, CNIH1, CNN3, CNR1, CNTNAP1, CNTNAP3B, CNTNAP3C, COL26A1, COL5A3, COL6A1, COL6A2, COL6A3, COLGALT2, COLQ, COMMD8, CORO2B, COX6C, CPAMD8, CPLX2, CPT1B, CPXM1, CR1L, CR2, CRACR2B, CRIP2, CRISP3, CROCC2, CSF1, CSNK1A1L, CSPG4, CTAGE6, CTLA4, CTNNAL1, CTSG, CXADR, CXCR1, CXCR2, CXCR6, CYB561, CYB5D1, CYCS, CYP11A1, CYP11B1, CYP24A1, CYP2D6, CYP2D7, CYP2E1, CYP4F2, CYP4F22, CYP51A1, CYSRT1, D2HGDH, DAB1, DAB2IP, DACH1, DACT1, DCAF12, DCAF5, DCBLD2, DCDC1, DCHS2, DCK, DDAH2, DDI1, DDO, DDR1, DEFA1, DEFA1B, DEFA3, DEFA4, DEMA1, DENND1A, DENND5B, DEPDC7, DEPP1, DES, DHRS9, DIPK1B, DIXDC1, DLAT, DLEC1, DLEU7, DLG5, DLGAP1, DMTN, DNAAF11, DNAH11, DNAH6, DNAH7, DNAI2, DNAI3, DNAJB9, DNAJC6, DOCK1, DOCK3, DPF1, DPF3, DPPA4, DPY19L2, DPYSL4, DRAXIN, DRC7, DRD5, DSC1, DSC2, DSEL, DTD2, DTHD1, DTX1, DUSP16, DUSP4, DUSP8, DYNC2H1, DZIP1L, E2F5, EAF2, EBF1, ECM2, ECT2, EDAR, EDARADD, EDDM13, EDN3, EEF1AKMT1, EEF1B2, EEF1E1, EFCAB13, EFCC1, EFNA1, EID1, EIF3E, ELANE, ELAPOR1, ELL3, ELOVL6, ENHO, ENO2, ENPP2, ENTPD3, ENTREP3, EOMES, EP400, EPB42, EPHB2, ERBB3, EREG, ERFE, ERFL, ERH, ERN1, ERRFI1, ESD, ESM1, ESPN, ESR2, ETAA1, ETFRF1, ETV7, EVA1B, EVA1C, EVPL, EXD3, EXTL2, F2R, F2RL2, FAABTP, FABP2, FAM110C, FAM111B, FAM114A1, FAM131B, FAM153A, FAM171B, FAM174B, FAM177B, FAM186B, FAM20C, FAM3B, FAM3C, FAM50B, FAT2, FAXDC2, FBLN2, FBN1, FBXL16, FBXL8, FCER2, FCGR2B, FCRL5, FCRL6, FCRLA, FECH, FFAR1, FGF9, FGFRL1, FHL3, FLT1, FLT4, FMN1, FN3K, FNDC10, FOLR3, FOXD2, FOXJ1, FOXM1, FOXO6, FOXP4, FREM3, FRMD5, FSBP, FSCN2, FSIP2, FTCD, FTCDNL1, FXYD7, FZD1, FZD4, FZD6, G0S2, GABPA, GABRR2, GALM, GALNT8, GAPT, GARNL3, GATM, GBP5, GCFC2, GCSAML, GDAP1L1, GDPD5, GFPT2, GGH, GGT5, GHRL, GIMAP4, GIPC3, GIPR, GJC2, GJC3, GLB1L, GLB1L2, GLB1L3, GLDC, GLIS3, GLO1, GLS2, GLUL, GMFB, GMPR, GNAI1, GNAO1, GNB4, GNG10, GNLY, GOLGA8R, GOLT1B, GP1BB, GPA33, GPC1, GPER1, GPR15, GPR153, GPR17, GPR27, GPT, GPX2, GREM2, GRHL2, GRIFIN, GRIK4, GRIN2C, GRIP1, GRM2, GSDMA, GTPBP8, GTSF1, GUCA1B, GYPA, GYPB, GZMK, H1-1, H1-2, H1-3, H1-4, H1-5, H1-7, H1-8, H2AC12, H2AC13, H2AC15, H2AC16, H2AC17, H2AC19, H2AC21, H2AC25, H2AC4, H2AC8, H2BC13, H2BC15, H2BC17, H2BC18, H2BC21, H2BC3, H2BC4, H2BC5, H2BC6, H2BC7, H2BC8, H3-7, H3C4, H3C6, H4C13, H4C3, H4C6, HBA1, HBA2, HBB, HBD, HBEGF, HBM, HBQ1, HCAR3, HCN3, HEATR9, HEMGN, HIPK4, HIVEP3, HLA-C, HLA-DOA, HLA-DQA1, HLA-DQB1, HLA-DRB1, HLA-DRB5, HLF, HMGB1, HMGN3, HNRNPDL, HNRNPLL, HOOK1, HOXA1, HOXB2, HOXB3, HOXB4, HOXC4, HRK, HS3ST1, HSD11B1L, HSD17B12, HSD17B2, HSF4, HSPG2, HTR2B, HTR3A, HTR6, HTR7, HTRA1, HTRA3, HUS1B, HYCC2, ID3, IER3IP1, IFIT1B, IFITM3, IFNG, IFRD1, IFT22, IFT80, IFT81, IFTAP, IGF2BP3, IGFBP3, IGIP, IGLL5, IGSF11, IGSF9B, IHO1, IKZF2, IL12RB1, IL12RB2, IL15, IL15RA, IL17REL, IL1R1, IL1R2, IL2RA, IL2RB, IL32, IL33R, IL4I1, IQSEC3, IRAK1BP1, IRF4, IRS1, ISG15, ISL2, ISM1, ITGA1, ITGA2B, ITGA6, ITGA7, ITGA9, ITGB3, ITM2C, ITPRIPL1, JAKMIP1, JAKMIP3, JCHAIN, JPH3, JUN, KALRN, KANK2, KBTBD6, KBTBD8, KCNA2, KCNC3, KCNG3, KCNH7, KCNJ2, KCNMA1, KCNMB1, KCNMB4, KCNRG, KCTD15, KCTD3, KGD4, KIAA0408, KIAA1586, KIAA1614, KIF19, KIF21A, KIF3C, KIF5C, KIFC3, KIT, KLC3, KLF1, KLHL14, KLHL29, KLHL33, KLRB1, KLRC4-KLRK1, KLRD1, KMO, KMT2B, KMT2D, KNDC1, KRR1, KRT1, KRT18, KRT5, KRT8, KRTAP5-1, KRTCAP3, L1TD1, L3MBTL4, LAG3, LAMA2, LAMC1, LAMP5, LCA5L, LCN10, LCN2, LDLRAD2, LEF1, LGALS2, LGALS3BP, LGALS9C, LGMN, LGR6, LGSN, LIG4, LILRA4, LIMS2, LIMS4, LINGO4, LMTK3, LNX1, LOC102724971, LPAR3, LPIN3, LRFN3, LRMDA, LRP1, LRP5, LRP6, LRRC2, LRRC3, LRRC4B, LRRN3, LSM5, LSMEM1, LSR, LTB4R, LTC4S, LTF, LTK, LY6G6F, LYPLA1, LYRM7, LYSET, MAB21L3, MACC1, MACROD2, MAF, MAGOH, MANEA, MAP10, MAP1LC3A, MAP1S, MAP2K3, MAPT, MARCKSL1, MATCAP2, MATN1, MB21D2, MCF2L2, MCOLN2, MCOLN3, MDGA1, ME1, MED15, MED31, MEF2C, MEIKIN, MERTK, METTL18, MEX3A, MFSD2B, MGAM2, MICU3, MKRN2OS, MLLT3, MMEL1, MMP11, MMP8, MMP9, MMRN2, MOB4, MOCS1, MORN2, MPL, MPO, MPP2, MREG, MRPL32, MRPS17, MS4A1, MS4A2, MS4A4E, MSC, MSLN, MST1R, MTCL1, MTCL2, MTCL3, MTHFD2L, MUC1, MUC12, MUC16, MUC5B, MUC6, MVB12B, MYBL1, MYBPC2, MYBPC3, MYCBPAP, MYEF2, MYL4, MYL9, MYLK4, MYO16, MYO18A, MYO3A, MYO3B, MYO5C, MYO6, MYO7A, MYO7B, MYPOP, MZB1, MZT1, N4BP3, NAALAD2, NAALADL2, NAMPT, NATD1, NAV1, NAV2, NAXE, NBEA, NBEAL2, NBL1, NBPF15, NBPF4, NCAM1, NCOR2, NCR3LG1, NDFIP2, NDN, NDUFA5, NDUFA8, NDUFC2-KCTD14, NEBL, NECAB1, NECTIN1, NECTIN2, NECTIN3, NEFL, NEFM, NEO1, NET1, NEUROD2, NFATC4, NFIA, NFIC, NFILZ, NFIX, NHERF2, NHSL1, NIBAN3, NIPSNAP3A, NKAPL, NKX3-1, NLRC5, NMUR1, NOG, NOL3, NOTCH2NLB, NPAS2, NPDC1, NPIPA8, NPIPB12, NPM1, NPM3, NPPA, NPRL3, NPTXR, NR1D1, NR3C2, NR4A3, NRAS, NREP, NRG1, NRGN, NRIP1, NRXN1, NSG1, NSUN7, NTN4, NTN5, NTRK3, NTSR1, NUCB2, NUDT12, NUDT14, NUDT2, NUGGC, NUTM2A, NUTM2E, OASL, OCIAD2, OCM, ODAD1, OPN3, OR2C3, OR2G6, OR2W3, ORM1, OSBP2, OSBPL10, OSBPL5, OSBPL8, OSCP1, OSGIN1, OTUD7B, OXER1, P2RX5, P2RY6, P3H3, PADI6, PAK1IP1, PALD1, PALM, PALM2AKAP2, PAM, PAM16, PANX2, PAPPA, PAQR3, PAQR6, PARD3, PARM1, PARVA, PAWR, PAX5, PBX1, PCARE, PCDH1, PCDH18, PCDH9, PCDHGA6, PCDHGA9, PCDHGB5, PCDHGB6, PCDHGC4, PCMTD2, PCNX2, PCOLCE, PCSK1, PCSK9, PDCD1, PDE1B, PDE4A, PDE7B, PDGFB, PDGFRB, PDPK1, PDZD2, PEAK3, PEG10, PERP, PF4, PF4V1, PGAP6, PGF, PGGT1B, PGLYRP1, PGM2L1, PGM5, PHGDH, PHLDA1, PHLDA3, PHLDB1, PHOSPHO2, PI15, PI16, PI3, PIGZ, PIK3R3, PINLYP, PKN3, PKP2, PLA2G7, PLAAT1, PLAG1, PLBD2, PLCD3, PLCH2, PLEK2, PLEKHA7, PLEKHD1, PLEKHF2, PLEKHG1, PLEKHG5, PLEKHH3, PLEKHN1, PLK2, PLPPR2, PLS1, PLVAP, PLXDC1, PLXNA4, PLXND1, PMEPA1, PNMA8A, PNOC, PODN, PODXL2, POLR3G, POMC, POU5F1B, POU6F1, PPAN-P2RY11, PPAT, PPBP, PPIAL4E, PPIAL4G, PPIAL4H, PPIAP40, PPP1CB, PPP1R14A, PPP1R1A, PPP1R2, PPP1R9A, PPP2R2B, PPP4R4, PRAM1, PRDM1, PRICKLE1, PRKACB, PRKAR1B, PRKG2, PROS1, PRR12, PRR5L, PRSS1, PRSS21, PRSS22, PRSS33, PRSS35, PRSS57, PRXL2A, PSMA8, PTCH1, PTGDR, PTGER1, PTGER2, PTK7, PTMA, PTPN13, PTPN20, PTPN23, PTPRK, PTTG2, PUS7, PWP2, PXDC1, PXDN, PXDNL, PXN, PYCR1, QRFP, RAB11FIP5, RAB25, RAB30, RAB34, RAB3IL1, RAI14, RALGPS2, RAMAC, RAMACL, RAP1GAP, RAPGEF5, RARG, RASD1, RASEF, RASGEF1A, RASIP1, RASL10A, RASL10B, RASSF4, RASSF6, RBIS, RBM20, RBM27, RBMS3, RCAN2, RCN2, RCOR2, REDIC1, RETN, RETREG1, RFK, RGPD1, RGPD2, RGS13, RGS6, RGS9, RHBDL1, RIC3, RIDA, RIMBP2, RIMKLB, RIPOR1, RMI2, RNF138, RNF141, RNF157, RNF182, RNF207, ROBO1, ROR1, ROR2, RORB, RORC, RPL22, RPL22L1, RPL26, RPL29, RPL9, RPP25, RPP40, RPS10-NUDT3, RPS17, RPS18, RPS24, RPS27, RPS6KA2, RSL24D1, RTP5, RUBCNL, RUNDC3A, RUNX2, RWDD4, S100A1, S100A16, S100B, S100Z, S1PR3, SACK1A, SACK1E, SALL2, SAMD12, SAMD13, SARM1, SASH1, SATB2, SCAF1, SCAI, SCARF2, SCART1, SCD5, SCGB2B2, SCGB3A1, SCN2B, SCN3A, SCN7A, SCOC, SCRN1, SDC1, SDHAF3, SEC14L5, SECTM1, SELENBP1, SELENOP, SELL, SEMA3A, SEMA3B, SEMA5A, SEPTIN5, SERINC2, SERPINA10, SERPINB6, SERPIND1, SERPINE2, SERPINF1, SERPING1, SFR1, SGCD, SGSM1, SH2D2A, SH2D4A, SH3BP4, SH3PXD2A, SH3RF2, SHANK2, SHISA2, SHOC1, SHROOM1, SIAH3, SIGLEC1, SIGLEC8, SIK1, SIRAL2, SIRPA, SIRPB1, SIRPB2, SKIL, SKOR1, SLAMF1, SLAMF8, SLC14A1, SLC16A10, SLC16A14, SLC17A3, SLC18A2, SLC1A7, SLC22A17, SLC22A3, SLC25A29, SLC25A33, SLC25A35, SLC25A36, SLC25A39, SLC25A46, SLC26A1, SLC26A11, SLC2A9, SLC30A4, SLC35F3, SLC35G2, SLC36A1, SLC38A2, SLC45A1, SLC46A1, SLC47A2, SLC49A3, SLC4A1, SLC4A10, SLC4A4, SLC5A9, SLFN12L, SLFN13, SLFNL1, SLITRK5, SLPI, SMC4, SMIM14, SMIM15, SMIM30, SMN2, SNAI3, SNAPC1, SNCA, SNRPE, SNX10, SORCS2, SORCS3, SOX10, SOX13, SOX4, SOX6, SP2, SPAG16, SPARC, SPDYE16, SPDYE2B, SPHK1, SPIB, SPRN, SPRY1, SPTB, SPTBN1, SPTSSA, SPTSSB, SQLE, SRCAP, SRGAP1, SRP9, SSB, SSTR3, ST7, ST8SIA1, ST8SIA6, STAB1, STAP1, STAR, STK17B, STK38L, STMN1, STRADB, STRBP, STX7, STXBP1, STYK1, SUFU, SULT1A4, SUMO2, SWAP70, SYCP2L, SYDE2, SYNE2, SYNJ2BP-COX16, SYNM, SYNPO, SYT11, SYT15, TACR1, TACR2, TACSTD2, TAF13, TAGLN, TAS2R3, TAS2R31, TAS2R43, TAS2R5, TBXA2R, TCEA1, TCF4, TCF7L2, TCL1A, TCL1B, TCN1, TCP10L, TDRD1, TDRD12, TDRD6, TECTA, TENT5C, TEX52, TFAM, TFAP2E, TGFB1, TGFB1I1, TGFBR3, THAP2, THAP5, THBD, THEM5, THNSL2, THRB, TIGD3, TIGIT, TIMM8B, TIPRL, TJP3, TLCD4, TLDC2, TLR10, TLR3, TM4SF19, TMED7, TMEM106B, TMEM107, TMEM121B, TMEM123, TMEM126B, TMEM14C, TMEM150B, TMEM150C, TMEM158, TMEM171, TMEM178B, TMEM238, TMEM263, TMEM266, TMEM272, TMEM273, TMEM41B, TMEM63C, TMEM72, TMEM86B, TMEM92, TMEM97, TMIGD2, TMOD1, TMPRSS3, TMPRSS6, TMTC1, TMX1, TNC, TNFRSF10C, TNFRSF11A, TNFRSF17, TNFRSF18, TNFRSF19, TNFRSF4, TNFSF12-TNFSF13, TNFSF14, TNIP3, TNNI2, TNRC18, TNS1, TNS4, TNXB, TOGARAM2, TOX2, TP53TG3D, TPBG, TPMT, TPO, TPPP, TPPP3, TPRG1, TPRKB, TRAM1, TRAPPC2B, TREML1, TREML4, TRIM10, TRIM36, TRIM46, TRIM49D2, TRIM58, TRIM62, TRIM7, TRIM72, TRIP13, TRIP6, TRPC1, TRPC3, TSBP1, TSHZ2, TSKS, TSNAX, TSPAN13, TSPAN15, TSPAN18, TSPAN5, TSPYL5, TSPYL6, TTC16, TTC22, TTC7B, TTYH1, TTYH2, TTYH3, TUB, TUBA8, TUBB3, TUBB4A, TUBB6, TUBG2, TVP23C, TWF1, TXNDC5, TXNDC9, TXNRD3, UAP1L1, UBAP1L, UBE2B, UBE2D1, UBE2E1, UBE2T, UBE2V2, UBXN10, UCN, UFM1, UGT8, UNC5A, USP17L4, USP6, UST, VASN, VEPH1, VIT, VLDLR, VMO1, VPREB3, VWF, VXN, WASF3, WASHC4, WBP2NL, WDR17, WHRN, WNT1, WNT10B, WNT5B, WNT7A, WNT9A, WWC1, XKR6, ZACN, ZBED11, ZBTB10, ZCCHC10, ZCCHC14, ZDHHC19, ZDHHC21, ZFHX3, ZFP41, ZFYVE28, ZFYVE9, ZMAT3, ZMAT4, ZNF112, ZNF135, ZNF154, ZNF215, ZNF22, ZNF229, ZNF239, ZNF285, ZNF300, ZNF365, ZNF385D, ZNF404, ZNF418, ZNF467, ZNF502, ZNF518B, ZNF575, ZNF578, ZNF579, ZNF595, ZNF608, ZNF662, ZNF667, ZNF703, ZNF730, ZNF750, ZNF80, ZNF844, ZNF860, ZNF865, ZNF92, ZRANB2, ZSCAN23, ZSWIM5, ZYX
Column: 41467_2021_24800_MOESM7_ESM.xlsx-UPN154605-Ensembl
Caption: Across all 12 clusters, there were 2**4**  Supplementary Data 4

Paper: PMC8316576 (part 2 of 2)
